Paper: PMC10348478
Gene lists read by software from the paper's tables and supplementary files (Rummagene). Names were converted to human gene symbols, whatever the organism studied; row order is not kept.

Column: Table_1.xlsx-Table_S1_SnvIndel_Data-Gene
Caption: The sample data of this patient for this study is included in the article/ **Supplementary Material**  Click here for additional data file
Genes (10): ERCC5 PTPRT KRAS FAP TP53 CREBBP PIK3CA CTNNB1 FANCM FANCI

Column: fonc-13-1086266.pdf-2-Unnamed_0
Genes (13): NOTCH2 TP53 KRAS PTPRT PIK3CA FAP FANCM CRK ERCC5 FANCI ETV5 CTNNB1 CREBBP
